Gene lists read by software from the paper's tables and supplementary files (Rummagene). Names were converted to human gene symbols, whatever the organism studied; row order is not kept.

Genes (17): RPS28 RPS13 HTR1E RPS17 FAU RPS23 RPS19 RPS24 RPS26 RPS20 RPS18 RPS29 RPS16 RPS27 RPS21 RPS25 RPS15
Column: ct5c00070_si_001.pdf-1-S12

Paper: PMC11948336
